Gene lists read by software from the paper's tables and supplementary files (Rummagene). Names were converted to human gene symbols, whatever the organism studied; row order is not kept.

Genes (7): IKZF1, EBF1, BTG1, ETV6, PAX5, YES1, RB1
Column: 41375_2022_Article_1799.nxml--Unnamed_0

Paper: PMC9991913
